Paper: PMC12134260
Gene lists read by software from the paper's tables and supplementary files (Rummagene). Names were converted to human gene symbols, whatever the organism studied; row order is not kept.

Column: 41598_2025_1794_MOESM2_ESM.xlsx-search_result_12_01_2024-Target
Genes (236): TPM1 PIK3CG ITGA6 SOCS1 ARF4 SERPINB5 SOCS5 TRPS1 TGFB2 CREB1 BCL2 DIRAS3 FUT8 HBP1 AXL CTCF SMARCA4 CARD10 PER1 KIT GSK3B XBP1 TP53INP1 DNMT3A TEK CXCR4 FOSL1 MDM4 KRAS RAB1A TLR2 TRAF6 FOXO1 SPRED1 JAG1 HIF1A FAS SIRT7 HMGA2 YY1 IGFBP2 BMF HOXA9 MAGEA2 TMED7 PIK3R2 KLF10 DDAH1 VEGFA WWC2 ESR1 HDAC1 SMN1 CCND1 CDK4 PDGFRA CDC42 MYB BRCA1 SP1 PDGFRB NFKB1 SERPINI1 CADM1 RHPN2 OCLN MTAP CASP7 FASLG L1CAM MDM2 RAF1 TICAM1 CDK2AP1 DLL1 SOX2 EGFR POU5F1 BCLAF1 NFIB PDGFA DNM1L TET1 C1QTNF6 MYCN BNIP3L CD44 CDKN1B STAT1 ELAVL1 TCF7 INHBB CDKN1C CRKL MAGEA12 DAXX GDF5 CXCL11 TWF2 JPT1 RARB COL4A1 LRRFIP1 AQP4 RB1 GRN AGTR1 DNMT1 MSH2 KLF12 SIRT1 AKT2 GALNT7 E2F3 IL12A COPS8 SPRY2 MAP2K1 MYC NOTCH1 TLR4 PITPNC1 WEE1 KLF4 TDG CDK6 RHOB PTPN7 NUMB MERTK NOTCH2 MET BNIP3 PTEN GFRA3 HMGA1 COL1A1 NFKBIA CCNE2 LRP6 APAF1 SYT1 BRWD3 ETS1 HIF3A MMP2 SNAI1 ARHGAP32 RASGRP1 HNF4A MAGEA6 HUWE1 COL3A1 IRAK1 HMGB1 PTGS2 PRKCE IRS1 FOXO3 DNMT3B ANKRD46 MSH6 GAS1 VHL RECK RHOU ASZ1 TCL1A ANP32A TWF1 E2F1 AKT3 HBEGF DUSP10 SMAD7 VCAM1 ADAMTS6 BTG2 CDKN1A PLK4 TGFBR2 TIMP3 STAT3 CCND2 PPARA RICTOR IL6R PLK2 SOX17 BIRC5 MYD88 SOX5 LAMC2 HNRNPD SLC7A5 ROCK1 CD40LG MAGEA3 KDM4A STRN KLHL11 CCR7 ZEB2 BMPR2 HPGD ADAM9 EGFL7 TNF BBC3 HECTD2 JAK1 CDIP1 PIAS3 MAPK1 TIGAR SMAD4 MMP9 CRK HDAC4 ANXA1 CXCL12 ISCU SOX6 MCL1 RAC1 DDIT4 ADAM12 EIF4A2 FOS CERS2 TOM1 PDCD4 TP63 MAP3K9 CXCR3 SRC
